Gene lists read by software from the paper's tables and supplementary files (Rummagene). Names were converted to human gene symbols, whatever the organism studied; row order is not kept.

Genes (94): ACAA2, ANTXRL, BNIP5, C1R, CAPN5, CCDC85B, CCR10, CD1A, CDKN1C, CFL1, CHSY3, CITED4, CNOT10, CRYBA4, CRYBB1, CTSD, CTSO, CTSW, DDX20, DMP1, EOLA2, ETV7, EYS, EZH1, F8A1, FAM156A, FIGNL1, FOXA1, GCNT7, GIMAP1, GLYCTK, GOSR2, GP1BB, H2AB1, H2AB2, H2BC1, HLA-B, HOXB13, HSFX4, IFNA7, IKZF1, IL12B, KCTD20, KRT15, LGALS7, LGI2, LHFPL7, MAGEH1, MAN1B1, MARVELD1, MRI1, MUC20, MZT2B, NKX6-1, NUTM2G, OPN3, OR2B8, OR2F1, OR2W3, OR4C3, OR4C45, OR52A1, P2RX6, PABPC1L2B, PEX5, PILRA, PLEKHH3, PLSCR1, PNMA6A, RAP1A, RDM1, RPLP1, RPS20, RTF2, SAA1, SEPTIN3, SF3B5, SLC16A10, SLC3A2, SLC7A5, SMIM10L2A, SNRPG, SNX32, SYCE1, TEX50, TRIB1, TUBA1A, TUBG1, UBAP1, UBLCP1, WDR64, YIPF1, ZIC2, ZSCAN10
Column: mmc1.xlsx-Table_S11-Unnamed_3

Paper: PMC12789764
